Source: Rummagene, which extracts columns of genes from supplementary tables. Genes are given as human symbols even where the study used another organism, and not in the table's order.

Genes (54): ANLN ARL9 CBX2 CDCA7 CENPE CENPI CENPN CHAD CLIC6 COL17A1 DSCC1 ERCC6L FOXD1 FUT3 FYB2 GABRQ HOXC12 IGFALS KIAA0319 KIF4A LCT LRG1 MCM10 MMP1 MTFR2 NEK10 NXNL2 ONECUT2 ORC6 PLCH1 PLK1 PRAME PRR11 PTGER3 PTPRT RAD51 RUMY4 SCUBE2 SHCBP1 SIM2 SLC7A4 SLC7A5 SOX11 STC2 SUSD3 TCN1 TFF1 TMSB15A TPRG1 UBE2T ULBP1 VGF VWA2 WNK4
Column: 41598_2025_98255_MOESM1_ESM.xlsx-Table_S1-Table_S1_Univariate_cox_analysis_reveals_54_prognosis-related_genes

Genes (373): ACAT2 ACIN1 ADAR ADNP AHNAK ALB ALDH1A1 ALDOA ALDOB ALYREF ARGLU1 ARID1A ARID3A ARID3B ARPP19 BCLAF1 BOLA2 BRD4 BTF3 BZW1 BZW2 C19orf53 CACYBP CALD1 CALM1 CALML5 CALR CBR1 CBX3 CBX5 CCNA2 CCT5 CD2BP2 CDC5L CDV3 CDYL CEBPZ CFDP1 CHD4 CHERP CNN2 CNN3 COPS4 CRABP2 CSRP1 CSRP2 CWC15 DDX17 DDX18 DDX21 DDX39A DDX39B DDX3X DDX41 DDX42 DDX46 DDX5 DECR1 DFFA DHRS7 DHX16 DHX9 EAF1 ECHDC1 EDF1 EEF1A1 EEF1G EEF2 EHMT2 EIF3D EIF3J EIF4G1 EIF4G2 EIF4H EMG1 ENO1 ENSA EP300 FABP5 FAM50A FKBP3 FLYWCH2 FUBP1 G6PD GAPDH GATAD2A GATAD2B GCKR GFAP GIGYF2 GTF2F1 GTF2I H1-2 H1-3 H1-5 H2AC1 H2AC11 H2AC12 H2AC13 H2AC14 H2AC15 H2AC16 H2AC17 H2AC18 H2AC19 H2AC20 H2AC21 H2AC25 H2AC4 H2AC6 H2AC7 H2AC8 H2AJ H2AX H2AZ1 H2AZ2 H2BC1 H2BC10 H2BC11 H2BC12 H2BC12L H2BC13 H2BC14 H2BC15 H2BC17 H2BC18 H2BC21 H2BC26 H2BC3 H2BC4 H2BC5 H2BC6 H2BC7 H2BC8 H2BC9 H3-3A H3-3B H3C1 H3C10 H3C11 H3C12 H3C13 H3C14 H3C15 H3C2 H3C3 H3C4 H3C6 H3C7 H3C8 H4C1 H4C11 H4C12 H4C13 H4C14 H4C15 H4C16 H4C2 H4C3 H4C4 H4C5 H4C6 H4C8 H4C9 HCFC1 HDAC1 HDAC2 HDAC3 HDGF HDGFL2 HEXIM1 HLTF HMGA1 HMGB1 HMGN1 HMGN2 HMGN3 HMGN4 HNRNPA1 HNRNPC HNRNPD HNRNPF HNRNPH1 HNRNPK HNRNPL HNRNPM HNRNPU HSDL2 HSPE1 IARS2 IFI16 IK IKZF1 ILF2 ILF3 IRF2BP2 JMJD1C JPT1 JPT2 KHDRBS1 KHSRP KIF2C KRT1 KRT10 LAP3 LCP1 LDHB LEMD3 LGALS1 LRPPRC LSP1 MAGOH MAGOHB MAP2K4 MAPRE1 MBD2 MBP MDC1 METTL3 MKI67 MNDA MPHOSPH6 MSN MTA1 MTA2 MYH13 NCDN NEFL NHLRC2 NOC3L NOLC1 NONO NOP2 NPM1 NSUN2 NUCKS1 NUCLEOLIN NUDT21 NUDT5 NUP133 NUP50 OPN1LW PABPC1 PABPN1 PAK2 PARP1 PCBP1 PCBP2 PCMT1 PCNP PDAP1 PDLIM1 PES1 PFKM PFKP PFN1 PGK1 PHC3 PHF6 PKM POLDIP3 PPIA PPIL4 PPM1G PPP1CB PPP1CC PPP1R2B PRAM1 PRCC PRDX1 PRKDC PRPF6 PSMA7 PSMC1 PSME3IP1 PTBP1 PTMA RACGAP1 RALYL RAN RANBP2 RB1 RBM10 RBM14 RBM17 RBM25 RBM39 RBMX RCC2 RECQL RFC1 RFC4 RIMS1 RPA1 RPL13 RPL14 RPL22 RPL24 RPL29 RPL5 RPS11 RPS23 RPS27A RRP1B RSL1D1 S100A11 S100A4 S100A6 SAFB SARNP SATB1 SET SF3A1 SF3B1 SFPQ SH3GL1 SIRT1 SIRT2 SIRT3 SMARCA5 SMARCC1 SMARCC2 SMC3 SNRPA1 SOD1 SPR SRP14 SRRM1 SRRM2 SSB STMN1 SUB1 SUMO2 TCOF1 TERF2 THOC2 THRAP3 THUMPD1 TKT TMA7 TMPO TMSB4X TOP2B TP53 TPM4 TPR TRIM28 TRIR TSSC4 U2AF2 U2SURP UBE2E1 UBE2M UPF1 VARS1 VIM WAS WBP11 WDR33 WIZ XPO5 XRCC4 YLPM1 YTHDF2 ZC3H18 ZC3H4 ZMYM3 ZNF207 ZNF280C ZNF706 ZNFX1 ZRANB2 ZYX
Column: 41598_2025_98255_MOESM1_ESM.xlsx-Table_S2-Table_S2_The_list_of_Lactylation-related_genes

Genes (8): CLIC6 GABRQ GAPDH ID1 SHCBP1 SIM2 SUSD3 VGF
Column: 41598_2025_98255_MOESM1_ESM.xlsx-Table_S5-Table_S5_Primer_sequences

Paper: PMC12009422
